Paper: PMC5032147
Gene lists read by software from the paper's tables and supplementary files (Rummagene). Names were converted to human gene symbols, whatever the organism studied; row order is not kept.

Column: v1.xml-Table_1-Transcription_Factors
Genes (32): EGR1, IRF3, MAF, STAT3, STAT6, GATA3, GLI1, STAT4, TP53, RUNX1, FOXO1, ATF4, NFATC1, SREBF1, RORC, IRF1, TEAD1, CREB1, SP1, SRF, VDR, HIF1A, REL, XBP1, ELK1, CEBPB, RARA, TFEB, RELB, CEBPA, ATF6, NFYA
